Gene lists read by software from the paper's tables and supplementary files (Rummagene). Names were converted to human gene symbols, whatever the organism studied; row order is not kept.

Genes (1107): A4GALT AAMP ABAT ABCA1 ABCA12 ABCA2 ABCA3 ABCC5 ABHD17A ABR ABT1 ACKR3 ACOT7 ACP6 ACTB ACTG1 ACTN1 ACTN4 ACVR1 ACVR2B ADAM15 ADGRL2 ADIRF ADISSP ADPRHL1 ADRM1 AGPAT2 AGR3 AGRN AHDC1 AKNA AKR1C2 AKR1C3 AKT1 AKT2 ALDH4A1 ALDOA ALYREF AMOTL1 ANAPC11 ANKRD50 ANKS1B ANOS1 ANXA1 AP1B1 AP1S3 AP2S1 AP3S2 APLP2 APRT ARF1 ARF5 ARHGAP26 ARHGAP33 ARHGAP39 ARHGDIA ARHGEF10L ARHGEF16 ARHGEF17 ARL2 ARL5B ARPC1A ASAP1 ASF1B ATAD3A ATF3 ATF5 ATG4D ATN1 ATP13A2 ATP5F1D ATP6AP1 ATP6V1F ATP9A AURKAIP1 B3GAT3 BAD BAG3 BAHCC1 BAIAP2 BANF1 BASP1 BBLN BCAM BCAT2 BCL9L BCR BEST1 BICD1 BID BLVRB BMP7 BOD1 BOK BOP1 BRAT1 BRMS1 BRPF1 BSG BSPRY BTBD2 C11orf24 C1QTNF6 C1orf159 C1orf226 C5AR2 CACFD1 CACNA1H CACNG4 CALM1 CALM3 CALU CAMSAP2 CAPN1 CAPN5 CAPNS1 CARD10 CARM1 CASK CATSPER2 CBFA2T3 CBLB CBX2 CBX4 CC2D1A CCDC124 CCDC74A CCDC82 CCDC85B CCDC86 CCND1 CCND3 CD151 CD276 CD63 CD81 CDC37 CDCA4 CDK16 CDK2AP2 CDKL5 CDKN1B CDR2L CDT1 CELSR2 CENPB CENPM CENPX CEP170B CERCAM CHCHD5 CHERP CHLSN CHMP1A CHPF CIC CITED4 CIZ1 CKB CLDN3 CLDN4 CLIC3 CLMB CLPP CLTB CLUH CNOT12 CNPPD1 COA4 COL18A1 COL1A1 COL4A5 COL4A6 COLGALT1 COMMD4 COMT COPE CORO1A CORO1B COTL1 COX17 COX5B COX8A CPSF1 CRABP2 CREBRF CRIP2 CSK CSNK1G2 CST3 CTBP1 CTNND2 CTSD CTSK CTXN1 CUEDC1 CUX1 CXCL14 CXXC5 CYB5R3 CYBA CYC1 CYFIP1 CYP1A1 CYP51A1 CYRIB DAG1 DBN1 DBNDD1 DCTPP1 DCXR DDAH1 DDAH2 DDIT3 DDX39A DDX39B DDX54 DEGS2 DENND11 DGAT2 DGCR6L DGKZ DHCR7 DLG5 DLGAP4 DMAC2 DNAAF5 DNAJB9 DNPEP DNPH1 DOCK10 DOHH DOK7 DOT1L DPM3 DPP7 DPP9 DRAP1 DTL DTX3L DUS1L DVL1 DYNC2I2 DYNLL1 DYRK2 ECE1 ECH1 EDF1 EEF1A2 EEF1D EEF2 EEIG1 EGFL7 EHD1 EIF3G EIF4EBP1 EIF4G1 EIF5A EIF6 ELAPOR1 ELF5 ELOB ELOF1 ELOVL2 ELP2 EMC10 EMD ENC1 ENDOG ENOSF1 ENTPD7 EPB41L2 EPHA7 EPN1 EPN3 EPPK1 EPS8L2 ERBB4 ERF ESPN ESR1 ESYT2 ETFB EVPL EXOSC5 EZR FAM174C FAM234A FAM89B FARSA FASN FAU FBRS FBRSL1 FBXL17 FBXL19 FBXO32 FBXW5 FEN1 FGFRL1 FIBCD1 FILIP1L FKBP4 FKBP8 FLNA FLNB FLRT3 FMN1 FNBP4 FNDC10 FOS FOXA1 FOXC1 FOXK2 FOXO3 FOXP4 FZR1 G3BP2 G6PD GAA GAB2 GABPB1 GADD45B GALK1 GATA3 GATAD2A GDF11 GEMIN4 GET3 GFPT1 GFRA1 GGA1 GIPC1 GIT1 GLDN GNA11 GNAI2 GNAQ GNB2 GNG5 GORASP2 GPAA1 GPAT3 GPC1 GPNMB GPRC5A GPS1 GPSM1 GPX4 GRINA GRK6 GRN GSN GTF3C5 GUK1 H1-10 H1-2 H1-3 H1-4 H1-5 H2AC11 H2AC12 H2AC13 H2AC14 H2AC15 H2AC16 H2AC20 H2AC21 H2AC8 H2AJ H2AX H2BC10 H2BC11 H2BC12 H2BC13 H2BC15 H2BC18 H2BC21 H2BC4 H2BC5 H2BC6 H2BC7 H2BC8 H2BC9 H3C1 H3C10 H3C11 H3C12 H3C13 H3C2 H3C3 H3C6 H3C7 H3C8 H4C1 H4C4 H4C5 H4C6 HAGH HCFC1 HCN2 HDAC11 HELZ2 HERC4 HERPUD1 HID1 HIP1R HIPK1 HIPK2 HMG20B HMGA1 HMOX1 HPDL HPS6 HRAS HS6ST1 HSF1 HSPA1A HSPA1B HSPA2 HSPB1 HSPBP1 HSPG2 HYAL2 IDH3G IER5L IFI27 IFI6 IFIT1 IFITM1 IFITM3 IFRD2 IGFBP2 IGFBP4 IGFBP5 IL6R IMP4 INCENP INF2 INPP4A INTS1 IQSEC1 IRAK1 IRF2BP1 IRF3 IRX5 ISG15 ISG20 ISOC2 ISYNA1 ITGB4 ITPK1 ITPRID2 JAK2 JMJD8 JMY JUNB JUND JUP KANSL1L KAT2B KAT6B KCNK2 KCNK6 KCTD17 KCTD5 KDM3A KDM4B KEAP1 KHSRP KIAA2013 KIF18B KIF1C KIF3C KLC2 KLF16 KLF4 KLHL24 KRT18 KRT19 KRT8 KYNU LAD1 LAGE3 LAMA5 LAMP1 LAMTOR2 LASP1 LGALS1 LHFPL2 LIMK1 LLGL2 LMAN2 LMNA LMNB2 LMX1B LPAR2 LPCAT1 LRFN4 LRP10 LRP5 LRPAP1 LRWD1 LSM4 LSR LTB4R LTB4R2 LTBR LY6E LYPLA2 LYST MACROD1 MAD2L2 MAF1 MAFK MAN2B2 MAOB MAP1S MAP2K2 MAP2K4 MAP3K11 MAPK3 MAPT MARCKSL1 MBD3 MBD6 MBOAT1 MBTPS1 MCFD2 MCL1 MCM2 MCM5 MCM7 MCRIP1 MDH2 MDK MED16 MEIS1 MEN1 MEPCE MET METRNL MGLL MICAL2 MICB MIDEAS MIDN MIF MISP MLLT1 MMP15 MPG MPST MPV17L2 MRC2 MRPL28 MRPL4 MRPL41 MRPL54 MRPL57 MRPS2 MRPS34 MSRB1 MT2A MTA1 MTSS2 MUC1 MUC5B MVD MVK MVP MYADM MYB MYBBP1A MYBL1 MYBL2 MYH14 MYH9 MYO1C MYORG MYPOP MZT2A MZT2B NAA10 NAA38 NAALADL2 NAB2 NACC1 NACC2 NAPRT NAV2 NBEA NCAPH2 NCDN NCLN NCOA3 NCOR2 NDUFA3 NDUFAF3 NDUFB10 NDUFB4 NDUFB7 NDUFS6 NDUFS8 NECAB1 NECTIN2 NEDD9 NELFA NELFB NES NFIC NHERF1 NHERF2 NHP2 NHSL1 NIBAN2 NINJ1 NME3 NME4 NOB1 NOC2L NOP53 NOS1AP NOSIP NOTCH1 NOTCH3 NPDC1 NR1H2 NR2F2 NR2F6 NR3C1 NRAS NRK NSUN5 NTN4 NUBP2 NUCB1 NUDT1 NUMA1 NUP62 OAS1 OAS3 OAZ1 ODC1 OGFOD3 OGFR OLFM1 ORAI1 ORAI2 OSBP2 OSGIN1 OTUB1 OXLD1 PA2G4 PACS2 PAFAH1B3 PAK4 PALM PAN2 PAPSS2 PAQR4 PARP6 PARP9 PAXX PC PCBP1 PCIF1 PCK2 PCNA PCNX3 PDAP1 PDCD6 PDIA4 PDLIM7 PDZK1 PES1 PEX10 PFKL PFKP PGAP6 PHGDH PHLDA2 PHLDB1 PHLDB2 PHPT1 PIAS4 PIEZO1 PIKFYVE PIN1 PITPNM1 PKMYT1 PKN1 PKP3 PLCB3 PLCD3 PLD3 PLEC PLEKHB2 PLEKHG6 PLIN2 PLIN3 PLK1 PLK2 PNKD PNPLA2 POLD2 POLR1G POLR2E POLR2I POLR2J POLR2L PPDPF PPIB PPIF PPP1CA PPP1R14B PPP1R16A PPP1R37 PPP3CA PPP4C PPP6R1 PRAG1 PRDX2 PRKAB2 PRKCA PRKCSH PRMT1 PRR12 PRR36 PRRC2A PRSS23 PRSS8 PRXL2B PSMA7 PSMC3 PSMD3 PSMG3 PTBP1 PTGES2 PTMA PTOV1 PTPA PTPN13 PTPN23 PTPRG PTPRJ PTTG1IP PUF60 PYCARD PYCR1 PYCR3 PYGB RAB11B RAB1B RAB35 RAB40C RAB8A RABL6 RAD23A RAD54L2 RAI1 RALY RAMP3 RANGAP1 RAPGEFL1 RARA RASSF7 RAVER1 RBBP8NL RBM10 RBM15B RBM38 RBM42 RBM5 RECQL4 REEP4 REEP6 RELA RESF1 REXO1 RFX1 RFXANK RGS12 RGS19 RHBDD2 RHOA RHOBTB3 RHOC RHOD RHOF RHOT2 RHPN1 RIC8A RIOK3 RITA1 RMND5A RNF126 RNF187 RNF208 RNF223 RNF26 RNF44 RNF6 RNH1 RNMT RNPEPL1 ROMO1 RPL12 RPL13 RPL13A RPL15 RPL18 RPL18A RPL19 RPL28 RPL29 RPL3 RPL35 RPL36 RPL8 RPLP1 RPLP2 RPS11 RPS15 RPS16 RPS19 RPS2 RPS21 RPS28 RPS5 RPS6KA3 RPS6KA4 RPS6KA5 RPS8 RPS9 RPUSD1 RSKR RTN4RL1 RUVBL2 S100A16 SACK1H SAMD1 SAPCD2 SART1 SBDS SBNO1 SBNO2 SCAF1 SCAMP2 SCAMP4 SCAND1 SCN8A SCOC SCRIB SCYL1 SDC1 SDF4 SDSL SEL1L SEMA6B SENP5 SEPTIN11 SEPTIN9 SERF2 SESN1 SESN3 SEZ6L2 SF3A2 SF3B2 SF3B4 SFMBT2 SFN SFXN2 SGF29 SGK3 SGMS2 SGTA SH3BGRL3 SH3GL1 SH3GLB2 SHC1 SHISA5 SHKBP1 SHROOM2 SHROOM3 SIDT1 SIPA1L3 SIVA1 SIX5 SLC16A3 SLC16A7 SLC16A9 SLC1A1 SLC1A5 SLC25A1 SLC25A11 SLC25A22 SLC25A39 SLC27A4 SLC29A4 SLC2A4RG SLC35C1 SLC35D4 SLC36A1 SLC38A10 SLC39A6 SLC39A9 SLC3A2 SLC41A1 SLC43A2 SLC4A2 SLC4A8 SLC52A2 SLC5A8 SLC67A1 SLC75A1 SLK SMAP1 SMARCA4 SMIM14 SNAPC2 SNRPB SNRPC SNX24 SON SP2 SPATA2L SPDEF SPINT2 SPSB3 SPTBN2 SPTSSA SREBF1 SRM SRPRA SSBP4 SSH3 SSNA1 ST14 ST3GAL1 STAG2 STAP2 STARD10 STK11 STK24 STMN1 STMN3 STOM STRN4 STUB1 SULT2B1 SUSD1 SYCP2 SYNGR2 SZRD1 TACC3 TAF1 TAGLN2 TAPBP TAPT1 TBC1D16 TBC1D8 TBCD TBKBP1 TBL1XR1 TBL3 TBX2 TC2N TCEA2 TCF3 TCIRG1 TCOF1 TEAD2 TECR TELO2 TENM4 TESK1 TFF1 TFF3 TFPT TGFBR2 THAP4 THEM6 TIFA TIMM17B TIMP1 TIMP3 TJP1 TJP3 TK1 TLE5 TM7SF2 TMEM115 TMEM132A TMEM134 TMEM135 TMEM164 TMEM184B TMEM205 TMEM250 TMEM259 TMEM54 TMEM64 TMSB10 TMSB4X TMUB1 TNFRSF11B TNFRSF12A TNIP1 TNK2 TNRC18 TOB1 TOMM20 TOMM40 TP53I13 TPBG TPD52L1 TPM1 TPRN TRABD TRAF7 TRAP1 TRAPPC1 TRAPPC6A TRIB2 TRIM2 TRIM28 TRIM8 TRIOBP TRIP6 TRIQK TSC1 TSC22D4 TSEN34 TSKU TSPAN15 TSPAN17 TST TTYH3 TUBA1A TUBA1C TUBB4B TUBB6 TUBG1 TUFM TULP4 TXNRD1 U2AF2 UBAC1 UBALD1 UBE2M UBE2S UBL4A UBXN6 UCKL1 UGCG UGDH UHRF1 ULK1 UNC5A UPF1 UQCC3 USF2 USP18 VASN VMA22 VPS13D VPS18 VWA1 VWA7 WBP2 WFS1 WIZ XBP1 XTBD1 XYLT2 YBX3 YIPF2 YJU2 YTHDF1 ZBTB21 ZBTB37 ZBTB42 ZBTB7A ZC3H18 ZC3H3 ZDHHC12 ZDHHC22 ZER1 ZFP36 ZFPM1 ZMIZ1 ZMIZ2 ZMYND19 ZNF296 ZNF385A ZNF574 ZNF598 ZNF646 ZNF687 ZNF703 ZNF768 ZNF865 ZNHIT2 ZNRD2 ZP3 ZYX
Column: 12943_2024_2071_MOESM2_ESM.xlsx-Foglio1-Table_S1_Differentially_expressed_transcripts_following_BRPF1_Kd_in_MCF-7_BC_cells

Genes (1850): AASDHPPT ABCA1 ABCA2 ABCA7 ABCB8 ABCC3 ABCC4 ABCD1 ABCE1 ABR ACAP3 ACAT2 ACP1 ACP6 ACSF3 ACTL6A ACTR2 ACTR3 ADAM9 ADAMTS17 ADCK5 ADD3 ADGRB1 ADH5 ADK ADRM1 AGAP2 AGAP3 AGPAT5 AGRN AHDC1 AHNAK AIFM1 AIMP1 AIP AK3 AKAP8L AKR1B10 AKR1C1 AKT1 ALCAM ALDH3B2 ALDH9A1 ALDOA ALS2CL AMD1 AMDHD2 AMFR AMMECR1 AMPD2 AMZ2 ANAPC13 ANAPC2 ANKRD12 ANKRD13D ANKRD36C ANKZF1 ANLN ANO9 ANXA2 ANXA7 AP1G2 AP2A1 AP2S1 AP3D1 AP3S1 AP5M1 AP5Z1 APEX1 APIP APLP2 APRT AQP3 ARAF ARAP1 ARC ARF3 ARFGAP1 ARHGAP19 ARHGAP27 ARHGAP33 ARHGAP5 ARHGDIA ARHGEF1 ARHGEF12 ARHGEF16 ARHGEF4 ARID3A ARL3 ARL5B ARL6IP1 ARL6IP5 ARMC1 ARPC3 ARPC5 ARRDC1 ARRDC3 ARSA ARVCF ASB13 ASF1A ASL ASPHD1 ASPSCR1 ATAD3B ATF4 ATF6 ATG2A ATG5 ATG9B ATL3 ATN1 ATP11C ATP13A1 ATP13A3 ATP1B3 ATP2A3 ATP5F1A ATP5F1B ATP5F1C ATP5F1D ATP5MC3 ATP5MG ATP5MJ ATP5MK ATP5PB ATP5PD ATP5PO ATP6V0E1 ATP6V1A ATP6V1E1 ATP9A ATPAF1 ATRAID ATXN10 ATXN2L AURKA AXIN1 B2M B4GALNT4 BAHCC1 BAIAP3 BANF1 BANP BAP1 BASP1 BBLN BCAM BCAR1 BCAS2 BCL3 BCL9L BCLAF1 BCR BEX3 BFAR BICDL2 BICRA BLOC1S2 BLVRA BMAL2 BRCA2 BRCC3 BRK1 BRPF1 BSG BTBD2 BTBD3 BTF3L4 BZW1 BZW2 C11orf58 C12orf57 C14orf119 C19orf25 C1QBP C1QTNF6 C21orf58 C2CD2L C2CD4A C6orf62 CA4 CACNA1D CACNA1H CACTIN CACYBP CALCOCO2 CALM1 CALM2 CAMLG CAMSAP3 CAMTA2 CAND1 CANX CAP1 CAPN1 CAPN15 CAPN8 CAPZA2 CAPZB CARD14 CASKIN2 CASP8AP2 CASTOR2 CBFA2T3 CBX1 CBX3 CC2D1A CC2D1B CCDC120 CCDC159 CCDC17 CCDC25 CCDC47 CCDC57 CCDC78 CCDC82 CCDC85C CCDC9 CCN3 CCNA2 CCNB1 CCNB1IP1 CCND3 CCNE2 CCNG1 CCNL2 CCT2 CCT3 CCT4 CCT5 CCT6A CCT7 CCT8 CD55 CDC123 CDC23 CDC27 CDC42 CDC42BPG CDC42SE2 CDC6 CDC73 CDCA2 CDK1 CDK10 CDK20 CDK2AP2 CDK5RAP3 CDK8 CDT1 CDV3 CEBPG CEBPZ CELSR1 CELSR2 CELSR3 CENPE CENPN CENPQ CENPT CENPU CEP131 CEP170B CERCAM CERS6 CETN2 CFL2 CHCHD2 CHCHD3 CHCHD4 CHD1 CHEK1 CHERP CHFR CHMP5 CHPF CHPF2 CHPT1 CHTF18 CHTOP CIAO2A CIAO3 CIC CISD1 CITED2 CIZ1 CKAP2 CKS1B CKS2 CLASRP CLCN7 CLDN12 CLDN15 CLDN3 CLIC4 CLIP2 CLTC CLU CLUH CMAS CMTM6 CMTR2 CNBP CNIH1 CNKSR1 CNOT11 CNOT12 COIL COL12A1 COL18A1 COL5A1 COL6A2 COMMD10 COMT COPE COPS2 COPS3 COPS4 COPS8 COQ5 CORO1B CORO1C COX5A COX6A1 COX6B1 COX6C COX7A2 COX7B COX7C COXFA4 CPE CPEB4 CPLX2 CPNE3 CPNE7 CPSF1 CPSF2 CRABP2 CRACR2B CRAT CREG1 CRIP2 CRKL CRNKL1 CROT CSAD CSDE1 CSE1L CSK CSNK1G2 CSNK1G3 CSTB CTBP1 CTDSP1 CTNNB1 CTSA CTSD CTSV CUEDC1 CUL7 CUL9 CWC22 CXCL12 CYB5A CYB5B CYBA CYBC1 CYCS CYP1A1 CYP1B1 CYTH2 D2HGDH DAB2IP DAD1 DAP3 DARS1 DBF4 DBI DBNL DCAF13 DCBLD2 DCLRE1A DCP2 DCPH1 DCTN5 DCTPP1 DCUN1D1 DCUN1D4 DCXR DDAH1 DDR1 DDX1 DDX11 DDX20 DDX21 DDX54 DDX6 DECR1 DEK DENND10 DENND4B DEPDC1 DGCR2 DGKD DGKZ DHRS7 DHX29 DHX33 DHX34 DHX38 DICER1 DIP2A DIP2C DKC1 DLD DLGAP4 DLST DMPK DNAJA1 DNAJB9 DNAJC2 DNAJC8 DNAJC9 DNASE1 DNHD1 DNM2 DNMT3B DNTTIP2 DOCK6 DOK3 DOT1L DPM1 DPP7 DPY30 DRC4 DRG1 DSG2 DSTN DTWD2 DUS1L DUS3L DVL1 DYNC1I1 DYNC1I2 DYNC2I2 DYNLL1 DYRK1B E4F1 EBAG9 EBPL ECH1 ECT2 EEF1A1 EEF1A2 EEF1B2 EEF2 EGFL7 EGR1 EHD1 EHD3 EHF EHMT1 EI24 EID1 EID3 EIF1 EIF1AX EIF2A EIF2S1 EIF2S2 EIF2S3 EIF3E EIF3H EIF3J EIF3L EIF3M EIF4A3 EIF4E EIF4EBP1 EIF5 EIF5B ELL ELMO3 ELOB ELOC ELOVL6 EMB EMC10 EME2 EML2 EML3 ENAH ENDOD1 ENGASE ENTPD6 ENTPD7 EP400 EPB41L1 EPCAM EPHB4 EPN1 EPN3 EPPK1 EPRS1 EPS15 EPS8L1 EPS8L2 ERBB2 ERBB4 ERF ERH ERICH1 ERLIN1 ERP44 ESD ESPN ESR1 ESYT2 ETF1 ETFA EVPL EXD3 EXOC7 F11R FAABTP FAAP100 FADS3 FAM111B FAM193B FAM204A FAM234A FAM234B FAM3A FARSA FASN FASTK FASTKD2 FASTKD5 FBRS FBRSL1 FBXL18 FBXL19 FBXL8 FBXO32 FBXW11 FBXW5 FCF1 FCHO1 FCHSD1 FDFT1 FDPS FGD3 FGFR1 FGFR4 FH FHIP2B FHOD1 FIBCD1 FIGN FKBP10 FKBP1A FKBP3 FKBP4 FKBP5 FKBP8 FLCN FLNA FLOT2 FLYWCH1 FMR1 FNDC3A FOS FOSB FOXK1 FOXP4 FRK FRMD8 FUCA2 FUNDC2 FURIN FUT8 FYTTD1 FZD3 FZR1 G3BP1 G6PD GAA GABARAPL2 GABPB1 GAK GALNS GALNT7 GART GATAD2A GBA1 GCA GCN1 GDE1 GDI1 GDI2 GDPD3 GFM1 GFRA1 GHITM GIGYF1 GINS2 GIT1 GLA GLMP GLO1 GLRX5 GMFB GMNN GNAI3 GNAQ GNB2 GNPNAT1 GOLPH3L GORASP2 GOT2 GPC6 GPN1 GPNMB GPR137 GPS1 GRAMD1A GRAMD4 GRB7 GREB1 GRINA GRIPAP1 GRK2 GRK6 GRN GRPEL1 GRPEL2 GRSF1 GSE1 GSKIP GSPT1 GSTM3 GTF2F2 GTF2IRD1 GTF3A GTF3C3 GTF3C5 GTPBP4 GULP1 GYG1 H1-10 H1-3 H2AC14 H2AZ1 H2AZ2 H3C13 H4C3 HACD2 HACD3 HADHA HADHB HAGHL HAT1 HBS1L HCCS HCFC1 HDAC1 HDAC2 HDAC3 HDAC7 HDDC2 HDGF HELZ2 HEXD HGS HID1 HINT1 HIP1R HLA-DRB1 HLTF HMCES HMG20A HMG20B HMGA1 HMGB1 HMGB2 HMGB3 HMGCR HMGCS1 HMGN1 HMGN2 HMMR HNRNPA1 HNRNPAB HNRNPC HNRNPH2 HNRNPK HOOK1 HOOK2 HPCAL1 HPRT1 HR HS2ST1 HSBP1 HSD17B4 HSDL1 HSF4 HSH2D HSP90AB1 HSPA4 HSPA4L HSPA8 HSPA9 HSPD1 HSPE1 HSPG2 HSPH1 HTATSF1 IARS1 IBTK ICAM1 ICMT ID3 IDH1 IDH3G IDI1 IDUA IFIT5 IFNGR1 IFT52 IGBP1 IGFBP4 IKBKG IL17RE IL20 IL24 IL4R IL6ST ILF2 IMMT IMPDH2 INCENP INF2 INO80E INPP5J INPPL1 INTS1 INTS11 IPO11 IPO5 IQCN IRAK1 IREB2 IRF7 ISCA2 ISYNA1 ITGA2 ITGA3 ITGA5 ITGA6 ITGB4 ITPKB ITPKC ITPR3 JADE3 JAKMIP2 JAKMIP3 JUNB JUP KARS1 KCNC3 KCTD3 KDM4B KDM6B KIAA0513 KIAA1191 KIF18B KIF1A KIF21A KIF26A KIF5B KIFBP KIFC2 KLC1 KLC2 KLHDC4 KLHL12 KLHL8 KMT2B KMT2D KMT5C KPNA2 KPNA3 KRR1 KRT81 LAD1 LAMA5 LAMB2 LAMP2 LAMTOR3 LAMTOR5 LAPTM4A LENG8 LEO1 LFNG LIF LIN7C LLGL2 LMCD1 LMNA LMTK3 LONP1 LPIN3 LRBA LRCH4 LRP10 LRP12 LRP5 LRR1 LRRC14 LRRC40 LRRC42 LRRC45 LRRC61 LSR LSS LTAP1 LTBP3 LTBP4 LTBR LY6E LYPD6 LYPLA1 LYSET LZIC LZTS2 M6PR MACIR MAFK MAGT1 MAK16 MAL2 MAMDC4 MAN2A1 MAN2A2 MAN2B1 MAN2C1 MANEA MAP1LC3B MAP2K2 MAP2K7 MAP3K11 MAP3K6 MAPK1 MAPK3 MAPK8IP3 MATR3 MAU2 MBD3 MBD4 MBD6 MBTPS1 MBTPS2 MCM10 MCM6 MCMBP MCRS1 MDH1 MED15 MEGF6 MET METAP2 METRN METTL9 MGRN1 MICAL3 MICALL1 MICALL2 MICOS10 MIER3 MIF MIGA2 MISP MKNK2 MKRN1 MLF1 MLLT1 MLST8 MLXIPL MMADHC MMUT MNMIP1 MNT MOB1B MOCS2 MORF4L1 MORF4L2 MPHOSPH10 MPP7 MRC2 MREG MRFAP1 MRFAP1L1 MROH1 MROH6 MRPL13 MRPL15 MRPL22 MRPL3 MRPL35 MRPL47 MRPL48 MRPL50 MRPL51 MRPS15 MRPS16 MRPS23 MRPS33 MRPS35 MRPS7 MRTO4 MSH2 MSH6 MSMB MSMO1 MST1R MTA1 MTCH2 MTG2 MTHFD2 MTREX MTRR MTSS2 MUC5B MUS81 MVD MXD3 MXD4 MYB MYBBP1A MYBL1 MYH14 MYL12A MYL12B MYL6 MYO15B MYO18A MYO1C MYO9B N4BP3 NAA15 NAA20 NAA50 NAALADL2 NACA NACC1 NADK NADK2 NAPRT NARS1 NARS2 NATD1 NBEAL2 NBN NCBP1 NCKAP1 NCKAP5L NCLN NCOA4 NCOR2 NDC1 NDOR1 NDUFA1 NDUFA12 NDUFA8 NDUFAF2 NDUFB1 NDUFB5 NDUFB6 NDUFB9 NDUFS1 NDUFS3 NDUFS5 NDUFS8 NECAB1 NECTIN2 NECTIN4 NEDD8 NEK8 NELFB NFATC4 NFKB2 NFKBIL1 NHERF2 NHSL3 NIBAN2 NINJ1 NIPSNAP1 NLN NMD3 NME1 NNT NOC2L NOL11 NOLC1 NOP10 NOP58 NOTCH3 NOXA1 NPC2 NPDC1 NPEPL1 NPIPB5 NPM1 NPRL3 NQO1 NR1H2 NR4A1 NR5A2 NRIP1 NSA2 NSMF NSUN5 NTAQ1 NTN1 NTNG1 NUCB1 NUCKS1 NUDCD1 NUDT14 NUDT21 NUDT22 NUDT5 NUMA1 NUP37 NUP50 NUP88 NXPE3 NXT2 OAT OBSCN OBSL1 OGFOD1 OGFR OLA1 ORC4 ORC5 ORMDL2 OSBPL11 OSBPL5 OSBPL7 OSBPL8 OSER1 OSGIN1 OSTC OTUD6B OXSR1 P4HA1 PABPC1L PACS1 PACS2 PACSIN3 PADI3 PAICS PAIP1 PAIP2 PAK4 PANK3 PAPLN PAPOLA PAQR6 PARK7 PARP10 PBK PC PCCB PCED1A PCED1B PCGF5 PCIF1 PCLAF PCMT1 PCNA PCNP PCNX3 PCSK7 PCYOX1 PDHA1 PDHB PDIA6 PDLIM7 PDZK1 PELP1 PFKL PFKP PFN2 PGAP6 PGCKA1 PHAX PHB1 PHF2 PHF5A PHLDB3 PHPT1 PHRF1 PI4KA PICK1 PIEZO1 PIGQ PIK3R1 PIK3R4 PIP4K2C PIP5K1C PITPNM1 PKD1 PKIB PKMYT1 PKN3 PKP3 PLCG1 PLEC PLEKHA6 PLEKHB2 PLEKHG3 PLEKHG4 PLEKHG5 PLEKHG6 PLEKHH3 PLEKHM2 PLEKHN1 PLEKHS1 PLK3 PLOD3 PLPP2 PLRG1 PLS3 PLXNA1 PLXNA3 PLXNB1 PLXNB2 PLXNB3 PLXND1 PNKP PNO1 PNP PNPLA2 PNPLA7 PNRC2 POLD1 POLE POLE3 POLM POLR2B POLR2G POLRMT POMP POR POTEF PPA1 PPA2 PPAT PPDPF PPFIA3 PPFIA4 PPIA PPIF PPIL2 PPP1CB PPP1CC PPP1R12C PPP1R15A PPP1R16A PPP1R26 PPP1R37 PPP1R9B PPP2CA PPP2R5C PPP4R2 PPP6C PPP6R1 PPP6R2 PPT1 PRCP PRDM15 PRDX1 PRDX3 PRDX6 PRELID3B PRKCSH PRKD2 PRKRA PRLR PRMT2IP PRMT5 PROM2 PRPS1 PRR12 PRR13 PRR14 PRRC2A PRSS22 PRSS23 PRSS8 PRXL2A PSAT1 PSD4 PSMA3 PSMA4 PSMA5 PSMA7 PSMB1 PSMB5 PSMB7 PSMC1 PSMC2 PSMC6 PSMD1 PSMD11 PSMD12 PSMD14 PSMD2 PSMD5 PSMD6 PSMD7 PSME1 PSME3 PSMG1 PSMG2 PTAR1 PTBP3 PTGER4 PTGES3 PTK6 PTOV1 PTP4A2 PTPN23 PTPRB PTPRF PTPRS PTPRU PTTG1 PUDP PUS7 PWP1 PXDN PYGB PYGO2 QSOX1 RAB11A RAB11B RAB14 RAB1A RAB23 RAB30 RAB3GAP1 RAB40C RAB5A RABEP1 RABEP2 RABGGTA RABL6 RACGAP1 RAD21 RAD23A RAD9A RAI1 RALGPS2 RAN RANBP6 RANGAP1 RAP1A RAP1GDS1 RAP2C RAPGEF3 RARA RARS1 RASD1 RAVER1 RBBP7 RBBP8NL RBIS RBM10 RBM42 RBM8A RBMS2 RC3H2 RDH11 RDX RECQL4 RECQL5 REEP3 REEP5 RELT RERE REXO1 RFC3 RFNG RFX1 RGL2 RGS10 RHBDF1 RHBDF2 RHOA RHOT2 RHPN1 RIDA RIOK2 RIPK2 RIPOR1 RNF11 RNF123 RNF139 RNF14 RNF213 RNF40 RNF44 RNH1 RORC RPA3 RPAP3 RPE RPF2 RPH3AL RPL10A RPL11 RPL14 RPL21 RPL22 RPL23 RPL23A RPL24 RPL26 RPL26L1 RPL27 RPL28 RPL31 RPL34 RPL35A RPL37A RPL39 RPL4 RPL41 RPL5 RPL6 RPL7 RPL9 RPS12 RPS13 RPS14 RPS15 RPS15A RPS18 RPS23 RPS24 RPS25 RPS27 RPS27A RPS28 RPS29 RPS3A RPS4X RPS6 RPS6KA3 RPS7 RPSA RPSA2 RPTOR RRAS2 RRBP1 RRM1 RRN3 RSF1 RSL1D1 RSRC1 RTCB RTN3 RTN4 RTRAF RUSF1 RWDD4 S100P S1PR3 SACK1H SAE1 SAMD10 SAP18 SAPCD2 SAR1A SARAF SARS1 SART1 SBDS SBF1 SBNO2 SCAF1 SCOC SCRIB SCRN2 SCYL1 SCYL2 SDAD1 SDCBP SDF2 SDF4 SDHC SDHD SEC11A SEC16A SEC61G SEC62 SELENBP1 SELENOF SELENOT SEM1 SEMA4B SEMA4C SEMA6A SEPHS2 SEPTIN11 SEPTIN7 SEPTIN9 SERBP1 SERINC2 SERP1 SET SETD1A SETD1B SEZ6L2 SF3A2 SF3A3 SF3B6 SFMBT2 SFT2D2 SGMS1 SGMS2 SGPP1 SGSH SGSM2 SGTA SH2B1 SH2D3A SH3BGRL SH3BP2 SH3GLB1 SH3GLB2 SHANK2 SHARPIN SHISA5 SHKBP1 SHOC2 SIAE SIAH2 SIGIRR SIKE1 SIN3B SIPA1L3 SKIC2 SKP1 SKP2 SLAIN1 SLC12A4 SLC12A7 SLC12A9 SLC19A1 SLC1A2 SLC25A12 SLC25A22 SLC25A24 SLC25A3 SLC25A30 SLC25A36 SLC25A39 SLC25A45 SLC25A5 SLC26A11 SLC26A2 SLC26A6 SLC29A2 SLC35H1 SLC37A1 SLC38A1 SLC38A10 SLC39A10 SLC39A13 SLC39A6 SLC4A2 SLC4A3 SLC66A1 SLC66A3 SLC71A2 SLC7A2 SLC7A5 SLC8B1 SLC9A1 SLIT1 SLX4 SMARCA4 SMARCA5 SMIM13 SMIM15 SMIM30 SMPD1 SMTN SMU1 SNAI1 SNAPC4 SNRPD1 SNRPE SNRPG SNW1 SNX13 SNX2 SNX24 SNX6 SNX7 SNX8 SOCS4 SOD1 SOX12 SOX13 SPATA20 SPCS3 SPDEF SPG7 SPHK2 SPNS2 SPOPL SPPL2B SPTBN2 SQLE SQSTM1 SRCAP SRCIN1 SREBF1 SRI SRP14 SRP9 SRPK1 SRPRA SRPRB SRRD SRRT SRSF3 SRSF7 SRSF9 SSB SSH3 SSR1 SSR3 SSX2IP ST13 ST14 ST3GAL1 STARD7 STAT6 STK10 STK11IP STK26 STRN4 STT3B STUB1 STX1A SUB1 SUCLG1 SUMO1 SUMO2 SUN2 SUPT16H SUSD2 SUV39H2 SYAP1 SYMPK SYNGR2 SYPL1 SYT7 SYTL1 SYTL5 SYVN1 SZT2 TADA3 TAF13 TAF1C TAF7 TAF9 TAOK1 TAOK2 TARDBP TARS1 TAX1BP1 TBC1D10B TBC1D17 TBC1D24 TBC1D31 TBC1D8 TBC1D9B TBL3 TBPL1 TBX2 TCEA1 TCF25 TCF3 TCP1 TDG TDP2 TECPR1 TEDC1 TELO2 TEP1 TEPSIN TESK1 TEX22 TFAM TFRC TGFB1 THAP12 THBS3 THEM6 THOC7 TICAM1 TIMCC TIMM10 TIMM17A TIMM23 TIPARP TKT TLE3 TLN1 TM9SF2 TMA7 TMBIM6 TMC4 TMC6 TMCO1 TMED5 TMEM106C TMEM123 TMEM129 TMEM132A TMEM134 TMEM140 TMEM164 TMEM167A TMEM167B TMEM170B TMEM183A TMEM184A TMEM184B TMEM201 TMEM245 TMEM258 TMEM259 TMEM263 TMEM38B TMEM50A TMEM59 TMEM63A TMEM64 TMEM70 TMEM86A TMEM94 TMEM97 TMPO TMSB4X TMTC3 TMX1 TNFRSF11B TNK2 TNPO2 TNRC18 TNS2 TOB1 TOM1L2 TOMM22 TOMM7 TONSL TOP2A TOP3B TOR1AIP2 TP53I11 TPD52L1 TPRN TPT1 TRAF2 TRAF4 TRAF7 TRAM1 TRAPPC12 TRIAP1 TRMT10C TRMT2A TRMT5 TRMT61A TRPM4 TSC2 TSC22D3 TSC22D4 TSEN15 TSLIG3A TSN TSPAN14 TSPYL2 TSPYL4 TSPYL5 TTC1 TTC31 TTC6 TTYH3 TUBA1C TUBGCP6 TWF1 TWSG1 TXN TXNDC17 TXNDC9 TYK2 TYW3 UAP1L1 UBA52 UBALD1 UBALD2 UBC UBE2A UBE2K UBE2N UBE2O UBE2Z UBXN2B UBXN6 UCKL1 UGP2 UGT2B15 ULK1 ULK3 UMPS UNC13D UNC93B1 UNG UNK UNKL UPF1 UQCRB UQCRC2 UQCRFS1 UQCRH UQCRQ USP11 USP14 USP20 USP39 UTP18 UTP4 VAC14 VARS1 VAV2 VBP1 VDAC1 VDAC2 VDAC3 VEGFA VHL VPS26A VPS28 VPS35 VPS51 VRK2 VTA1 VTI1B WASHC4 WBP2 WDR27 WDR3 WDR41 WDR43 WDR47 WDR62 WDR72 WDR81 WDR82 WDR89 WDR90 WHRN WWC1 WWP1 XAB2 XBP1 XRCC5 XRCC6 XRN2 XYLT2 YARS1 YIPF2 YME1L1 YPEL3 YPEL5 YWHAB YWHAE YWHAG YWHAH YWHAQ YWHAZ ZBTB33 ZBTB38 ZBTB41 ZBTB6 ZBTB7A ZBTB7B ZC3H12A ZC3H15 ZC3H18 ZC3H4 ZC3H7B ZDHHC12 ZDHHC20 ZER1 ZFAND5 ZFP91 ZFPL1 ZFPM1 ZMAT2 ZMIZ2 ZMPSTE24 ZMYND11 ZNF101 ZNF121 ZNF146 ZNF148 ZNF213 ZNF22 ZNF24 ZNF267 ZNF276 ZNF316 ZNF335 ZNF446 ZNF467 ZNF480 ZNF512B ZNF552 ZNF574 ZNF598 ZNF687 ZNF703 ZNF707 ZNF768 ZNF827 ZNRD2 ZRANB2 ZSWIM8 ZWILCH ZYX
Column: 12943_2024_2071_MOESM3_ESM.xlsx-Foglio1-Table_S2_Differentially_expressed_transcripts_following_BRPF1_Kd_in_MCF-7_TAM-R_BC_cells

Genes (358): ABCG8 ABHD17C ABHD2 ACMSD ACTG1 ACTL7B ACTRT1 ADCY1 ADGRF1 ADO AFF3 AKT2 AMFR AMOTL1 ANKRD50 ARB2A ARHGAP17 ARHGAP29 ARMCX1 ASAP2 ASTN2 ATP13A4 ATP6V0C ATP6V1H ATP9A ATXN7L1 AXIN2 BCAR1 BCAS1 BCAS4 BCL6 BHLHE40 BIN3 BMP7 BMPER BMPR2 BTBD10 C11orf96 C1orf21 C3orf70 C8orf88 C9orf152 CACNG4 CALB1 CAST CCDC184 CCDC192 CCDC71L CCR7 CCR9 CD180 CD22 CD55 CD9 CDCA7 CDK18 CENPV CFAP20DC CHGA CHRNA9 CHST12 CLDN14 CLGN CLIC1 CNTN6 COL2A1 COL9A3 COQ10B CPT1C CRACR2A CRTC3 CSTA CTNNB1 CTNNBL1 CTSD CTTN CUEDC1 CXCR4 CYP24A1 CYP2B6 DBN1 DENND11 DGKD DHRS2 DHRS9 DHX15 DIP2C DLG2 DMRT3 DNAH17 DNPEP DTNBP1 DUSP4 EARS2 EBAG9 ECE1 EDN3 ELOF1 EPAS1 EPHA3 EPM2A ERMP1 ERN1 ESR1 ETFA EYA4 FAM174B FAM209B FBXL16 FCHSD2 FEM1B FILIP1L FOSL2 FOXP1 GABRP GALNT2 GALNT4 GAPVD1 GATA3 GCNT1 GDF15 GHSR GNA14 GNAT3 GNPAT GPM6A GPR37L1 GPR68 GRHL3 GRID2 GSE1 GSK3B GSN GTPBP4 HAS2 HCCS HEPACAM2 HES1 HILPDA HNF4G HNRNPAB HNRNPM HS3ST3A1 HS6ST1 IGFBP3 IL17RE IL40 IMMP2L IP6K3 ITGA6 ITGB6 ITPK1 JARID2 JPH3 KCNE3 KCNN4 KCNU1 KCTD12 KDM6A KIAA0319L KIAA1549 KLF4 KLHL13 KRR1 KRT4 KRT8 LAMC1 LCOR LMO2 LPCAT1 LPIN1 LRFN2 LRFN5 LRIF1 LRP1B LURAP1L LUZP2 LYPD6 LYPLAL1 MACO1 MAL2 MAPK4 MARCHF10 MBOAT2 MCFD2 MED13 MESP1 MRPS33 MRRF MTHFD2L MUC5B NALF1 NANS NCEH1 NCKAP5 NCOA3 NECAB1 NEDD4L NFATC1 NFYC NHLH2 NIBAN1 NIPAL2 NMBR NMD3 NME7 NPAS2 NR1H3 NR4A1 NR5A2 NRG3 NTRK2 NUDT7 NXPH1 OSBP2 PAPPA2 PARN PARP14 PDLIM1 PDXK PHF21A PHLDA2 PLCXD3 PLEKHM3 PLXND1 PNMA6E PPM1E PPP1R12B PPP1R1C PPP2R2A PRAG1 PRDM4 PREX1 PRICKLE2 PRLR PRORP PRR5L PTGS1 PTPN1 PTPN14 PTPRG PTPRK RAD54B RASA2 RCL1 RGS3 RGS9 RHOH RIN1 RIOX2 RLF RMI2 RNF139 RPRD1A RPS29 RSPO2 S100P SAXO6 SBK1 SCOC SCYL3 SDC4 SEMA3E SEMA6C SEPTIN5 SEPTIN9 SERP1 SERPINA2 SERPINF1 SGK3 SH2D6 SH3BGR SH3BP2 SHOC1 SIAH2 SIPA1L2 SIPA1L3 SLC12A7 SLC1A2 SLC22A15 SLC25A45 SLC2A10 SLC2A12 SLC38A1 SLC40A1 SLC7A13 SLTM SMAD2 SNN SOCS1 SOCS2 SPAG17 SPANXN4 SPDEF SPOCK2 SPTBN1 SPTSSA SPTSSB SSH2 STARD13 STEAP4 STK38 SULF2 SVIL SYBU SYCP2 SYT6 SYTL4 TARBP1 TATDN1 TBC1D16 TBX3 TEKT5 TEX14 TEX22 THBS1 THSD4 TM4SF18 TMCC1 TMEM130 TMEM94 TNC TNIK TPK1 TRIB1 TRIM27 TRIM37 TRPS1 TTC33 UBALD2 UBE2I UBE3D UQCRHL USP32 USP7 VAV3 VILL VPS37A VWC2L WLS WNT7A WRAP73 WWOX XBP1 XRCC5 XYLT1 ZC3H12A ZCCHC4 ZG16 ZG16B ZMYND8 ZNF24 ZNF266 ZNF281 ZNF668 ZNF709 ZNF804B ZSWIM6
Column: 12943_2024_2071_MOESM6_ESM.xlsx-B-Unnamed_8

Paper: PMC11304578 (part 1 of 2)
